Paper: PMC3756949
Source: Rummagene, which extracts columns of genes from supplementary tables. Genes are given as human symbols even where the study used another organism, and not in the table's order.

Column: pone.0073298.nxml--Unnamed_0
Caption: using the StepOne Plus device (Applied Biosystems, USA). For rat specific primer sequences, see **Table 1**  Rat specific primer sequencesCXCR4VEGF-AICAM-1β-ActinCD 163IL-4IL-13MRC-1MMP-2MMP-12
Genes (6): IL13, CXCR4, IL4, MMP2, ICAM1, MMP12
